Paper: PMC11284682
Source: Rummagene, which extracts columns of genes from supplementary tables. Genes are given as human symbols even where the study used another organism, and not in the table's order.

Column: BLOODA_ADV-2023-011445-mmc1.pdf-10-Unnamed_2
Genes (9): CCL2, CCL4, CCL7, CXCL1, CXCL3, FCER2, FN1, IFITM2, IL1B

Column: BLOODA_ADV-2023-011445-mmc1.pdf-12-IFITM2
Genes (7): ADGRE5, GIMAP1, GIMAP2, GIMAP4, GIMAP5, GIMAP6, GIMAP7
